Gene lists read by software from the paper's tables and supplementary files (Rummagene). Names were converted to human gene symbols, whatever the organism studied; row order is not kept.

Genes (8): C6 C7 C9 C3 C12orf57 C5 C2 C4A
Column: jof-10-00754.nxml-Table_1-ID

Paper: PMC11595561
